Paper: PMC12902790
Gene lists read by software from the paper's tables and supplementary files (Rummagene). Names were converted to human gene symbols, whatever the organism studied; row order is not kept.

Column: qzaf039.nxml-Table_1-Gene
Genes (25): AAGAB ADAMTS8 AP3D1 CDKN2B CRIM1 ERG FBN1 FGF9 FRK HMGA2 HYKK LOXL1 LPA LRP1 LTBP4 OCA2 PALMD PCIF1 PDE3A PLCE1 PRDM6 RBBP8 SPSB1 ULK4 ZNF827
